Gene lists read by software from the paper's tables and supplementary files (Rummagene). Names were converted to human gene symbols, whatever the organism studied; row order is not kept.

Genes (156): ADAMTSL1, ADSS1, AGMO, AKAP3, AMER3, ANO4, ARRDC4, ASIC2, BBOF1, C8orf48, CALB2, CAND2, CBLN4, CBS, CCDC116, CCDC148, CCL22, CCT6B, CD1A, CD1C, CD1E, CEACAM5, CFAP58, CHCHD10, CHST13, CKMT1A, CKMT1B, CLHC1, CNTN6, COL14A1, CPA3, CSMD1, CTAG2, CTSG, CXCR5, DGKB, DNAAF11, DNASE1L3, DQX1, DRAXIN, DRC5, DRP2, DSC1, DSG1, DYNC1I1, DYNLT2B, ELAVL2, EMX2, ENHO, ENOX1, FAM9C, FANK1, FCRL2, FGF14, FLG, FMN1, FZD9, GABBR2, GABRA5, GATA3, GDAP1L1, GPR143, GPR55, GSDMA, H3C6, H3C8, HCLS1, HDC, HFE, HOXD1, HTR3A, HTR7, IGSF22, IL17D, IL7, INS-IGF2, ITGA9, ITGB1BP2, ITGBL1, KCNK12, KCNK3, KCNU1, KIF1A, KRT15, LARGE1, LMO2, MAEL, MAGEA4, MAGEA9B, MMP23B, MYLK4, MYO1H, MYRIP, NALCN, NANOS3, NCMAP, NPPC, NTS, PCDH15, PCDHA10, PCYT1B, PDZK1, PDZRN3, PIH1D2, PLAAT3, PORCN, PPP1R36, PRL, PTCHD4, PYROXD2, PZP, RAB33A, RAB37, RBM20, RHOXF2B, RIC3, RLN2, RND2, RNF175, RNF183, RPS6KA6, SCGB2A2, SEMA5A, SFTPA1, SGSM1, SIPA1L2, SLC10A5, SLC16A6, SLC6A16, SLC6A3, SORBS2, SOX2, SOX30, SPATA4, STXBP6, SULT1E1, SYNGR3, SYT4, TDRD10, TEKT3, TEKT4, TENM2, TMEM232, TNNC2, TNNT1, TSNAXIP1, TSPOAP1, UPP2, USP44, WFDC3, WIPF3, XCL1, ZBTB18, ZNF112, ZNF454, ZNF831
Column: pone.0262000.s003.doc-0-Gene_symbol
Caption: using a Volcano plot (Fig 1E), where a total of 171 DEGs were observed (**S3 Table**)  Table S3 expression of 171 genes specific for FIGO stages IV and III in TCGA.LogFC: FoldChange.(DOC)  Click here for additional data file

Paper: PMC8789190
